Paper: PMC8470638
Source: Rummagene, which extracts columns of genes from supplementary tables. Genes are given as human symbols even where the study used another organism, and not in the table's order.

Column: diagnostics-11-01522.nxml--Cytokines
Caption: Table S1. As an overview, the results of cytokine evaluations are further summarized in **Table 1**  Cytokines evaluated in the four different studies. For a better comparison between diseases, the table further displays the results of the later mentioned studies investigating cytokines in GBS and neuroborreliosis. Significance between the groups is indicated with a √ for significant, x for not significant, - for not evaluated, and n. e. for not expressed (lower than the assay cut off). Abbreviations: ALS = amyotrophic lateral sclerosis, MMN= multifocal motor neuropathy OND = other neurological diseases, PMA = progressive muscular atrophy, GBS = Guillain-Barré syndrome, CIDP = chronic inflammatory demyelinating polyneuropathy, NIP = noninflammatory polyneuropathy, LNB = Lyme neuroborreliosis, MS = multiple sclerosis, TBE = tick-borne encephalitisALS/ONDsIL-1αIL-1βIL-1raIL-2IL-2raIL-3IL-4IL-5IL-6IL-7IL-9IL-10IL-12IL-13IL-15IL-16IL-17TNF-αTNF-βIFNα-2IFN-yCCL2CCL3CCL4CCL5CCL7CCL11CCL27CXCL1CXCL8CXCL9CXCL10CXCL 12CXCL 12αCXCL13G-CSFGM-CSFM-CSFFGF-2PDGFbbVEGFβ2MTNFR1sIL-1R2IL-33sIL-1R4IL-37IL-18IL-18BPICAM-1VCAM1SCFLIFMIFSCGF-bHGFTRAILβ-NGF
Genes (36): CCL3 IL17A CCL2 VEGFA CCL5 IL3 TNFSF10 CCL7 CXCL10 IL4 CCL27 IL10 FGF2 IL2 IL7 ICAM1 CXCL9 IL13 IL1RN IL15 CCL4 IL5 IL9 CCL11 LIF CXCL1 TNFRSF1A IL6 VCAM1 IL37 CXCL8 HGF CXCL13 IL18 KITLG MIF
